Source: Rummagene, which extracts columns of genes from supplementary tables. Genes are given as human symbols even where the study used another organism, and not in the table's order.

Genes (875): A4GALT ABCA7 ABCB7 ABCC10 ABHD14A-ACY1 ABL1 ABO ABR ACAA2 ACAP2 ACP1 ACSL4 ACTL6A ACTN1 ACYP2 ADA ADAM11 ADAM15 ADAM17 ADAM8 ADAM9 ADAMTS5 ADCY7 ADIPOR2 ADISSP ADORA3 ADRB2 ADSL ADSS2 AFTPH AGO4 AGPAT2 AIM2 AKR1A1 AKR7A2 AKT1 ALAS1 ALDH3B1 ALKBH1 ALS2CL AMDHD2 AMH ANAPC1 ANAPC2 ANKRD27 ANKRD49 ANP32E ANXA6 AOAH AP2B1 APH1A APOBR APP APPL1 ARFGAP3 ARG1 ARHGEF6 ARID1A ARL4C ARMCX3 ARPC3 ASNS ASTE1 ASXL2 ATF1 ATP5F1A ATRAID ATXN7 AZI2 B4GALT5 BBIP1 BBX BCAP29 BCAT1 BCL10 BCL2L2-PABPN1 BCL7B BCS1L BEST1 BEST2 BHLHE40 BICD2 BIRC7 BMP10 BMP4 BRSK2 BSG BTAF1 BTBD2 BTG2 BTN2A1 BTN3A1 BTNL3 C11orf21 C1D C1RL C1orf174 C1orf56 C2CD5 C8orf44-SGK3 CACNA1A CACNA2D3 CAMP CAPZA1 CASC3 CASP1 CBLL1 CBR1 CBX5 CCDC22 CCDC47 CCNB1IP1 CCNC CCNL1 CCR1 CCR7 CCRL2 CCT3 CCT4 CCT5 CD180 CD1C CD1D CD24 CD320 CD33 CD68 CD83 CD99 CDC34 CDC42EP3 CDH16 CDK5RAP3 CDX2 CEACAM8 CEBPA CEBPE CEP170B CFAP20 CFAP298 CGB1 CHCHD7 CHD8 CHMP7 CHRNA2 CIAO3 CIB1 CKAP4 CLCA1 CLCN6 CLEC7A CLK4 CLSTN1 CLUH CMPK1 CNDP2 CNIH4 CNNM3 CNOT7 CNTFR CNTRL COG2 COL18A1 COMMD3 COPS3 COQ6 COX20 COX6A2 CPM CPN1 CPNE1 CPNE7 CREB3L2 CREB5 CRELD2 CRISP3 CTBP1 CTDSP1 CTNNAL1 CTNNB1 CTRL CTSD CTSK CTSO CWC25 CX3CR1 CXCR4 CYBB CYP2B6 CYP2W1 CYRIA CYSLTR2 CYTH4 CYTIP DAP3 DAPK3 DARS2 DCLRE1C DCP1A DCTN1 DDA1 DDB2 DDIT3 DDX21 DDX54 DEF6 DEFA4 DELE1 DENND2D DHTKD1 DHX15 DHX35 DHX38 DICER1 DLST DMTF1 DNAJB14 DND1 DNMBP DOK1 DOLPP1 DPEP2 DPEP3 DPP8 DR1 DRAM1 DSPP DTX2 DUSP3 DUSP7 DVL1 DYNC1LI1 DYNLRB1 EBLN2 ECH1 EEF2 EFCC1 EGR1 EGR2 EGR3 EIF2D EIF3D EIF3E EIF3H EIF3L EIF4A2 EIF5 ELANE ELMO2 ELOB EMG1 EMP3 ENTPD1 ERGIC2 ERICH1 ESYT1 EVA1B EXD3 EXOC3 F5 F7 FABP5 FADS2 FAM111A FAM216A FAM47E FAM86B1 FAM89B FASTKD1 FBXL14 FBXO38 FCAR FCGR2A FCGR2C FFAR2 FGR FIG4 FLNA FLNC FLT3 FLT3LG FLVCR2 FNBP4 FOLR3 FOSB FOXO1 FRAT2 FZD2 GABPA GAMT GAS7 GATAD2A GCA GCHFR GDI2 GJA3 GJD2 GLA GLT8D2 GMEB1 GMFG GNG10 GNL1 GNMT GOLPH3 GPN3 GPR183 GPR3 GPR52 GRINA GRIP2 GRK6 GSAP GSN GSTK1 GTF3A GZMB H1-2 H2AC14 H2AC8 H3C8 HAL HAMP HAPLN2 HCK HDAC4 HDAC5 HEBP1 HEXB HIKESHI HIPK1 HIRA HK3 HLA-DMB HLA-DPB1 HLA-DQA1 HLX HMGCL HMOX1 HNRNPA1 HNRNPUL1 HP HSPA14 HSPB1 IARS1 IDE IDO1 IER2 IFRD1 IFT57 IGBP1 IKZF1 IL17RA IL1R2 IMMT IMP3 IMP4 INO80B INSR INTS6 INTS8 IPCEF1 IRAG2 IREB2 IRF8 ITCH ITGAL ITGAX ITGB3BP ITPKB ITPR1 IVNS1ABP JUN JUNB JUND KCNF1 KCNG2 KCNJ2 KCNK10 KCTD17 KIR2DS5 KIZ KLF2 KLF7 KLHDC2 KMO KRIT1 KRT15 KYNU LAIR1 LAMP5 LARP1 LASP1 LAX1 LCN2 LDHA LETMD1 LHPP LILRA5 LIMK2 LMAN2L LMBR1L LOC728392 LONRF1 LRIG2 LST1 LTBP1 LTBP4 LTF LUC7L3 LYN MAGT1 MAN2A1 MAN2B2 MANBA MAP1S MAP3K1 MAP3K14 MAP3K3 MAP3K5 MARCKS MARK2 MATN4 MAX MAZ MCL1 MCRS1 MDH1 MED15 MED4 MEPCE METTL4 MFAP1 MGAT4B MICU2 MID1IP1 MILR1 MITF MKKS MLH3 MMP8 MNT MORN1 MPHOSPH10 MPHOSPH6 MPO MPV17 MPZ MRPL16 MRPS22 MSANTD2 MSL3 MSN MSRB1 MT1E MTHFD1 MTIF2 MXD3 MYH14 MYLIP MYO18A MYO1E MYO9A NACC2 NAPG NAXD NBEAL2 NBPF1 NCBP2 NCKAP1L NCOA1 NDUFA10 NDUFA7 NDUFA8 NDUFAF1 NDUFB1 NDUFB5 NDUFC1 NDUFS2 NDUFS6 NECAP1 NELFB NFKB1 NFKB2 NFKBIA NFKBIB NHP2 NIBAN1 NIF3L1 NIT1 NIT2 NOL12 NOP2 NPRL2 NPY NR4A2 NUCKS1 NUP107 NUP50 NUP85 NUPR1 NVL NXF1 NXPE3 OAT OGFRL1 OLR1 OPA3 OPHN1 OR10H1 ORC3 ORM1 OSBPL1A OSBPL8 OSTF1 OXA1L OXSM P2RY13 P2RY14 P4HB PADI4 PAF1 PAK2 PALM PAN2 PAPSS1 PARD6A PARP8 PCF11 PCNT PCSK1N PCYOX1L PDCD1 PDCD10 PDCD5 PDE4B PDE8A PDLIM7 PGAP6 PGLYRP1 PGRMC2 PHACTR4 PHF20 PHIP PHKG1 PIGG PIK3CG PIM1 PKN1 PLCB3 PLCH2 PLEC PLEK PLEKHA1 PLEKHF2 PLEKHO1 PMAIP1 PMS1 PNN PNRC1 POGLUT1 POLB POLDIP2 POLR1C POLR2E POLR2H POMT1 POP5 POR PPIF PPIH PPM1D PPM1G PPP1CB PPP1R12A PPP1R14B PPP1R15A PPP2CA PPP3CA PPWD1 PRDM12 PRDM14 PRDX1 PRELID3B PRH1 PRPSAP2 PRTN3 PSMA1 PSMA7 PSMB10 PSMB4 PSMC1 PSMD2 PSMD3 PTAFR PTEN PTGER2 PTGES2 PTGIR PTK2B PTMA PTPN6 PTX3 PUM3 PYGL QPCT QSOX1 QTRT1 R3HDM2 R3HDM4 RAB11A RAB11FIP1 RAB20 RAB29 RAB2A RAB32 RAB33B RAB40B RAB40C RAB5B RAB5C RAB8B RAC1 RAD23B RALA RAMP1 RANGAP1 RAP1A RBBP4 RBM38 RBM39 RCOR1 RESF1 RFC5 RGS19 RHBDF2 RHOF RIN2 RIPK2 RIPOR2 RLF RNASE2 RNF113A RNF114 RNF141 RNF38 RNH1 RP2 RPE RPL12 RPL13A RPL17 RPL3 RPL4 RPN2 RPS27L RPSA RRAGD RRAS RRP1B RTCB RUFY2 RUVBL2 RWDD2B S100A11 S100A12 S100A4 S100A9 SAC3D1 SAMSN1 SAP130 SAR1B SARAF SARS2 SCD5 SCNM1 SCNN1A SDHA SDR39U1 SEC22B SEC23A SEC31B SEC61B SELENOT SERPINB6 SERPINF1 SET SF3A3 SF3B1 SFXN3 SGMS1 SH2B2 SH3GLB2 SIL1 SIRT1 SKAP2 SLC12A6 SLC16A2 SLC16A7 SLC25A11 SLC25A14 SLC25A20 SLC25A5 SLC29A3 SLC2A3 SLC30A1 SLC35D2 SLC41A3 SLC4A2 SLC61A1 SLC6A12 SLC6A13 SLC75A1 SLC7A7 SMAGP SMARCC2 SMARCD2 SMCP SNRPE SNRPG SNX5 SNX6 SOAT1 SOAT2 SOX21 SPATA2L SPINT1 SPMAP2 SRD5A1 SREK1IP1 SRGAP2 SRSF5 SRSF7 SRSF8 SSR4 ST6GALNAC2 STEAP3 STK4 STMN4 STX7 SUCO SWAP70 SYK TAF15 TARBP1 TARDBP TBC1D10B TBC1D2 TBCA TBK1 TBL1XR1 TBXAS1 TCL1A TCN2 TENT4A TENT5A TFEB TGOLN2 THAP12 THAP4 THOC2 TICAM1 TIMCC TIMM10B TLE5 TMBIM6 TMCC2 TMEM126B TMEM140 TMEM14B TMEM187 TMEM230 TMEM243 TMEM258 TMEM260 TMEM50B TMEM87A TMUB2 TMX2 TNF TNFRSF10B TNFRSF10C TNFRSF14 TNFRSF21 TNFRSF8 TNFSF8 TNIP1 TNPO3 TNRC6B TOB1 TOB2 TP53 TPM4 TPP2 TPST2 TRAP1 TRIM28 TRIM44 TRPM6 TSC22D3 TSNAX TSPAN32 TSPYL1 TTC1 TTC13 TTC27 TTF2 TUBA8 TUBGCP2 TWF2 UBA1 UBE2D1 UBE2E1 UBE2E3 UBE2G2 UBE2J1 UBE3C UBP1 UBQLN2 UBQLN4 UBXN2B USP25 USP27X USP8 UTP6 VCP VENTX VPS35 VPS37C VPS39 VPS52 VPS9D1 VRK2 VRTN VSIG4 WAC WASHC2C WDR6 WNT1 WNT10B WSB2 WWP1 XAF1 XDH XPOT YIPF5 YTHDF2 ZBTB16 ZDHHC11 ZDHHC6 ZDHHC7 ZEB2 ZFAND3 ZFC3H1 ZFP36 ZFPL1 ZMIZ1 ZNF185 ZNF195 ZNF211 ZNF26 ZNF264 ZNF274 ZNF292 ZNF33B ZNF573 ZNF652 ZNF654 ZNF7 ZNF787 ZNF91 ZNHIT3 ZNRD2 ZRSR2 ZSCAN2
Column: Table2.xlsx-Sheet1-Supplementary_Table_S1_DEGs_of_OP_and_the_Targets_of_MEHP

Genes (202): ABAT ACE ACE2 ACER2 ADAM10 ADAMTS4 ADRB1 AGTR1 AGTR2 AKR1A1 AKR1B1 AKR1B10 AKR1C1 AKR1C2 AKR1C3 AKR1C4 ALOX5AP AMPD3 ANPEP APEX1 APLNR AR BCL2 BCL2L1 BRS3 C5AR1 CA3 CAMKK2 CAPN1 CAPN2 CASP6 CCKBR CCR2 CCR9 CDC14A CDC25A CDC25C CELA2A CES1 CES2 CHRM1 CHRM2 CHRM3 CHRM4 CHRM5 CLK4 CMA1 CPA1 CSNK2A1 CSNK2B CTNNB1 CTRB1 CTSA CTSB CTSD CTSG CTSH CTSK CTSL CXCL8 CYP3A4 CYSLTR2 DCUN1D1 DHODH DPP8 DPP9 DUSP10 ECE1 EDNRA ELF4 ENPP2 ERAP1 ERAP2 FABP1 FABP3 FABP4 FABP5 FFAR1 FFAR4 FLT1 FPR1 FPR2 GLRA1 GPAM GPR6 GPR88 GUSB HDAC1 HDAC10 HDAC2 HDAC3 HDAC6 HDAC8 HNF4A HPRT1 HRH3 HTR4 IMPDH2 ITGAV ITGB1 ITK KCNK2 KCNK9 KDM2A KDM2B KDM5A KDM5B KDM5C LDHA LDHB LGALS3 LNPEP LPAR2 LTB4R MAP3K8 MAPK1 MAPK14 MAPK8 MCL1 MDM2 MME MMP1 MMP13 MMP2 MMP3 MMP8 MMP9 NFE2L2 NFKB1 NR1H4 NR1I2 NTRK3 NTSR2 PADI1 PADI2 PADI3 PADI4 PDE10A PDF PDPK1 PFKFB3 PI3 PIN1 PLA2G4B PPARG PRKCA PRKCB PRKCD PRSS1 PRTN3 PSMB9 PTGDR PTGDR2 PTGER1 PTGER2 PTGER3 PTGER4 PTGES PTGS1 PTGS2 PTPN1 PTPN11 PTPN14 PTPN2 PTPN22 RAB9A RARB RARG RBP4 RORB RXFP1 RXRB RXRG S1PR3 S1PR5 SERPINB2 SLC16A1 SLC22A12 SLC22A6 SLC2A1 SLC6A5 SOAT1 SPHK1 SQLE SRD5A1 SRD5A2 STAT1 TAS1R1 TBXA2R TBXAS1 TDP1 TGFBR2 THRA THRB TOP1 TOP1MT TRIM24 TRPM2 TRPM8 TTR UBLCP1 VCP
Column: Table2.xlsx-Sheet1-Unnamed_1

Paper: PMC12440899
